Gene lists read by software from the paper's tables and supplementary files (Rummagene). Names were converted to human gene symbols, whatever the organism studied; row order is not kept.

Genes (23): ADAM10, ADGRG1, ADIPOQ, ALDH1A1, AMIGO1, AMIGO2, ANPEP, ANXA1, AXL, BCAM, BOC, CADM3, CADM4, CAV1, CCR2, CCR6, CD151, CD22, CD24, CD27, CD274, CD33, DPP4
Column: 12951_2024_2456_MOESM1_ESM.docx-0-ABCG2

Genes (24): CD44, CD63, CD81, CD9, CDCP1, CDH1, CDH11, CDH12, CDH13, CDH15, CDH17, CDH2, CDH3, CDH4, CDH5, CDH6, CDHR5, CDON, CEACAM1, CEACAM3, CEACAM4, CEACAM5, CEACAM6, CEACAM7
Column: 12951_2024_2456_MOESM1_ESM.docx-0-CD36

Genes (24): CLDN1, CLDN10, CLDN11, CLDN12, CLDN17, CLDN19, CLDN3, CLDN4, CLDN6, CLDN8, CLEC1B, CLEC2A, CLEC5A, CLMP, CLSTN1, CPM, CSPG4, CTLA4, CXADR, CXCL16, CXCL8, CXCR4, DSC1, DSC2
Column: 12951_2024_2456_MOESM1_ESM.docx-0-CEACAM8

Genes (24): DSCAM, DSG1, DSG2, DSG3, DSG4, EFNB2, EMCN, EPCAM, EPHA2, ERBB2, ESAM, F11R, FN1, FOLH1, GPA33, GPC1, GSN, HEPACAM, HLA-A, HLA-DRA, ICAM1, ICAM2, ICAM3, ICAM4
Column: 12951_2024_2456_MOESM1_ESM.docx-0-DSC3

Genes (23): IL6, ILK, ITGA1, ITGA11, ITGA2, ITGA2B, ITGA3, ITGA4, ITGA5, ITGA6, ITGA8, ITGA9, ITGAL, ITGAM, ITGAV, ITGAX, ITGB1, ITGB2, ITGB3, ITGB4, ITGB5, ITGB6, ITGB7
Column: 12951_2024_2456_MOESM1_ESM.docx-0-IL1RAPL1

Genes (24): JAM2, JAM3, JAML, KIT, L1CAM, LAG3, LAMP1, LAMP2, LGALS9, LGR5, LYN, MADCAM1, MCAM, MICA, MICB, MMP9, MUC1, MUC16, MUC19, MUC4, NCAM1, NECTIN1, NECTIN3, NECTIN4
Column: 12951_2024_2456_MOESM1_ESM.docx-0-ITGB8

Genes (23): NFASC, NGFR, NLGN1, NT5E, NTRK3, PCDH1, PCDH15, PCDH17, PCDH19, PCDH8, PCDHA1, PCDHGC3, PDCD1, PDPN, PECAM1, PLAU, PLAUR, PLXNB1, PROM1, PTPRJ, RETN, SELE, SELL
Column: 12951_2024_2456_MOESM1_ESM.docx-0-NES

Genes (21): HAVCR2, SIGLEC10, SIGLEC11, SIGLEC14, SIGLEC5, SIGLEC6, SIGLEC7, SIGLEC8, SIGLEC9, TACSTD2, TENM1, TENM2, TENM4, TICAM2, TIMP2, TMEM204, TPBG, ULBP1, ULBP2, ULBP3, VCAM1
Column: 12951_2024_2456_MOESM1_ESM.docx-0-SIGLEC1

Genes (21): ALDH1A1, AMIGO1, CD36, CD9, CDH15, CEACAM8, CLDN6, CLDN8, CLEC2A, CXCL8, DSG1, EPCAM, FOLH1, ITGA1, PCDH1, PDPN, PLXNB1, SELE, TACSTD2, TIMP2, ULBP3
Column: 12951_2024_2456_MOESM1_ESM.docx-1-Protein

Genes (22): ADAM10, ANXA1, CADM3, CD81, CEACAM7, CLDN10, CLDN11, CLDN4, DSCAM, ERBB2, ICAM1, ITGAL, ITGAM, ITGB2, JAM2, JAML, MUC4, NGFR, NT5E, RETN, SIGLEC11, TENM1
Column: 12951_2024_2456_MOESM1_ESM.docx-1-Protein_1

Genes (22): ABCG2, CD22, CD274, CLDN1, CLSTN1, CSPG4, DPP4, DSC2, DSG4, EMCN, F11R, IL1RAPL1, IL6, ITGA3, ITGA8, MCAM, MMP9, MUC19, NECTIN3, NLGN1, SIGLEC7, TICAM2
Column: 12951_2024_2456_MOESM1_ESM.docx-1-Protein_2

Genes (19): ADGRG1, AXL, CD63, CDH6, CXCR4, DSC1, EPHA2, GPC1, ICAM2, ICAM3, ITGA6, ITGB3, ITGB7, NTRK3, PCDHGC3, SIGLEC10, TENM4, TMEM204, VCAM1
Column: 12951_2024_2456_MOESM1_ESM.docx-1-Protein_3

Genes (14): CADM3, CDH1, DPP4, EPCAM, ITGA1, ITGA2, ITGA5, ITGA6, ITGAM, ITGAV, ITGB2, ITGB3, NCAM1, TACSTD2
Column: 12951_2024_2456_MOESM1_ESM.docx-2-Marker1

Paper: PMC11067244
